Paper: PMC9418323 (part 1 of 2)
Source: Rummagene, which extracts columns of genes from supplementary tables. Genes are given as human symbols even where the study used another organism, and not in the table's order.

Column: 41467_2022_32673_MOESM7_ESM.csv--Unnamed_1
Caption: 9b. Since single-cell data have much higher resolution, we re-defined gene signatures (Supplementary data **5**)  Supplementary Data 5
Genes (851): A1BG, AAMDC, ABCG1, ABHD14B, ACAP2, ACP1, ACP2, ACTR1A, ACYP2, ADAM10, ADCY4, ADD1, ADD3, ADGRF5, ADGRG3, ADIPOR1, AFAP1L1, AGTRAP, AHSA1, AIP, AK2, AKAP12, AKAP9, AKR1C3, ANAPC13, ANAPC5, ANGPT2, ANGPTL2, ANKRD10, ANKRD11, ANP32A, AP1S1, AP2A2, AP2B1, APOD, APOLD1, APPL1, ARHGAP29, ARHGEF7, ARID4B, ARL2BP, ARMCX3, ARPC5L, ARPP19, ASGR1, ATP5MC1, ATP5ME, ATP5MJ, ATP5PB, ATP6AP1, ATRAID, ATXN10, BAALC, BAD, BCAP29, BCL2L1, BCL6B, BCL7C, BDP1, BECN1, BLOC1S1, BNIP2, BNIP3, BOLA3, BPTF, BTF3L4, BUB3, BUD31, C1orf122, C5orf24, C9orf78, CALCOCO2, CALCRL, CAMLG, CAPN2, CAPNS1, CARD19, CARD8, CARHSP1, CASP4, CAVIN2, CCDC124, CCDC25, CCDC47, CCDC50, CCDC90B, CCL21, CCND3, CCPG1, CCSER2, CCT5, CCT8, CD200, CD276, CD36, CD82, CDC42EP2, CDC42EP5, CDC50A, CDH5, CDIPT, CDK4, CDKN2A, CDS2, CEMIP2, CEP170, CFDP1, CFL2, CHCHD5, CHD9, CHIC2, CHID1, CHLSN, CHMP4B, CHMP5, CHST15, CISD1, CLDN5, CLEC14A, CLPP, CLPTM1, CLTC, CMC1, CMPK1, CMTM3, CNIH1, CNIH4, CNOT7, CNRIP1, COA3, COL5A2, COMMD1, COMMD4, COMT, COPS5, COPS6, COPS8, COPS9, COPZ1, CORO1B, COX16, COX20, CRACR2B, CREB5, CRK, CTHRC1, CTNNA1, CTNNB1, CTNND1, CTSA, CTTN, CUEDC2, CWC15, CXXC5, CYB5A, CYC1, CYP46A1, CZIB, DAAM1, DBN1, DCTD, DCTN1, DCTPP1, DDOST, DDRGK1, DDX18, DDX39A, DDX46, DECR1, DEGS1, DGCR6L, DGUOK, DHRS4, DIPK2B, DLGAP4, DMAC1, DMTN, DNAJB11, DNAJC1, DNAJC19, DNAJC3, DNAJC8, DNPH1, DOCK9, DPM2, DPM3, DPP7, DPY30, DPYSL3, DST, DUSP6, DYNC1I2, DYNC1LI2, EBPL, ECHS1, ECI2, EFEMP2, EFNA1, EI24, EIF4E2, EIF4EBP1, EIF4G1, ELAVL1, ELK3, ELOC, ELOVL1, EMC10, EMC3, EMC6, EMC7, EMILIN1, EML4, EPB41L2, EPN1, EPS15, ERCC1, ERG, ERICH1, ERLEC1, ETFA, ETHE1, ETS1, F2R, F2RL3, FAAP20, FABP5, FAM107B, FAM114A1, FAM174B, FAM174C, FAM204A, FAM32A, FAM3C, FAM50A, FBXO7, FBXW5, FDPS, FEZ1, FEZ2, FGFR1OP2, FHL3, FIBP, FILIP1, FKBP10, FKBP1C, FKBP3, FKBP9, FLOT1, FLT4, FNBP1L, FOXP1, FRMD4B, FSCN1, FUNDC2, FXR1, FXYD6, FZD4, G3BP1, G6PC3, GALNT18, GCC2, GDF15, GDI1, GET1, GET3, GFUS, GGA1, GGNBP2, GINM1, GJA1, GLG1, GLIPR2, GLO1, GNAI3, GNB1, GNG10, GNG12, GNL1, GNPTG, GNS, GOLGA4, GOLGA7, GOLGB1, GOLIM4, GOPC, GPAA1, GPRC5B, GPRC5C, GRAP, GSDMD, GSTO1, GTF2H5, GTF2I, GTF3C6, GUSB, H1-0, HADHB, HAX1, HDAC2, HEBP1, HES1, HIKESHI, HMG20B, HMOX2, HNRNPR, HOMER3, HPCAL1, HSF1, HSPA4, HTATIP2, HTRA1, HYCC1, ICAM2, IFNAR1, IFT43, IGF1, ILF2, ILF3, IMP3, IMPDH1, INO80E, IPO11, ITGA5, ITGA9, ITGB1BP1, ITPA, JOSD2, JPT1, JUP, KANK3, KCTD17, KDR, KGD4, KLF3, KLHL5, KPNB1, KRAS, KXD1, LAGE3, LAMA4, LAMB2, LAMC1, LAMTOR5, LASP1, LAYN, LDB2, LILRB1, LIMS1, LMAN1, LMAN2, LMBR1, LMCD1, LOX, LRMDA, LRP10, LRRC15, LRRFIP2, LRRN4CL, LSM10, LSM14A, LSM3, LSM8, LTBR, LUZP1, LY96, LYPLA1, LYPLA2, LYSMD2, LYVE1, MACF1, MAF, MAF1, MAFF, MAGED1, MANF, MAP1LC3A, MAP3K11, MAP4K2, MAP4K4, MAP4K5, MAPK1, MAPK1IP1L, MAPK3, MAPRE1, MARCKS, MAX, MCFD2, MCRIP1, MDK, MEA1, MEAF6, MED10, MEDAG, MESD, METAP2, METTL26, METTL5, METTL9, MFAP2, MFF, MGLL, MGMT, MGST2, MICOS10, MIEN1, MMP14, MMP2, MMRN1, MOB2, MORF4L2, MPC1, MPHOSPH8, MPST, MPV17, MRPL11, MRPL14, MRPL17, MRPL27, MRPL34, MRPL36, MRPL37, MRPL40, MRPL41, MRPL54, MRPL57, MRPS15, MRPS34, MRPS7, MTCH2, MTIF3, MTUS1, MTX2, MVB12A, MYCT1, MYH10, MYL6B, MYO1B, MYO1C, N4BP2L2, NAA20, NAGK, NAP1L4, NARF, NAXE, NBDY, NDRG1, NDUFA11, NDUFA5, NDUFA8, NDUFAF8, NDUFB5, NDUFS2, NDUFS3, NDUFS4, NDUFV1, NECAP2, NELFE, NFIA, NFIB, NIBAN1, NID1, NIPBL, NKTR, NOSIP, NR1H2, NR1H3, NR2F1, NR2F2, NRBP1, NREP, NRN1, NRP2, NSD3, NT5C, NTAN1, OAF, OCIAD1, ODF2L, OLA1, ORMDL1, OS9, PACSIN2, PAFAH1B1, PAIP1, PALD1, PAM, PARP1, PARVA, PARVB, PCBD1, PCDH12, PCMTD1, PCNP, PDCD10, PDCD6IP, PDE2A, PDHB, PDIA4, PDIA5, PDPN, PEF1, PEPD, PERP, PFDN1, PFDN4, PFKL, PGF, PGM2L1, PHACTR2, PHB1, PHF14, PHF20L1, PHF3, PHYKPL, PIEZO2, PIGT, PIN4, PLD3, PLEC, PLEKHA1, PLK2, PLXND1, PMP22, PMVK, PNISR, PNN, POLE4, POLR1H, POLR2F, POLR2G, POLR2I, POLR3GL, PON2, PPFIBP1, PPM1F, PPP1R11, PPP1R2, PPP4C, PRDX4, PRKAR1B, PRKCSH, PRMT1, PROX1, PRRC2B, PRXL2A, PSIP1, PSMA5, PSMB2, PSMB4, PSMB7, PSMC1, PSMC3, PSMC4, PSMC5, PSMD1, PSMD11, PSMD13, PSMD2, PSMD4, PSMD6, PSMD7, PSMF1, PSMG2, PTBP1, PTDSS1, PTOV1, PTPA, PTPRN2, PTS, PTX3, PUF60, PXDN, QSOX1, RAB10, RAB14, RAB18, RAB1A, RAB1B, RAB4A, RAB5C, RAB5IF, RAB6A, RAD21, RAD23B, RALA, RALB, RALBP1, RAPGEF5, RASD1, RASGRP3, RASIP1, RBCK1, RBM42, RBMS1, RBP1, RCN1, RCN2, RCSD1, RDX, REEP3, RELN, RER1, RET, REX1BD, RFXANK, RGL2, RGS16, RHOC, RHOJ, RNASEH2C, RND3, RNF10, RNF11, RNF141, RNF167, RNF181, RNF5, RO60, ROBO4, RPAIN, RPL26L1, RPN2, RPS6KA2, RRAGA, RRBP1, RSF1, RSRC2, RTF1, RTF2, RTL8A, S100A16, S1PR1, SASH1, SAT2, SCAF11, SCARB2, SCN3B, SCN9A, SCOC, SCP2, SDCCAG8, SDF2, SDF2L1, SDHC, SEC31A, SELENOF, SELENOH, SELENON, SELENOS, SEMA3A, SERINC1, SERINC2, SERINC3, SH2D3C, SH3GL1, SH3GLB1, SHARPIN, SHC1, SHISA5, SIGIRR, SIRAL2, SIRPA, SIRT2, SLC25A11, SLC25A39, SLC27A3, SLC38A1, SLC39A1, SLC41A1, SLC44A2, SLC4A7, SLC75A1, SLC9A9, SLC9D1, SLTM, SMAD1, SMAGP, SMAP1, SMARCB1, SMARCE1, SMIM12, SMIM19, SMIM26, SMIM29, SMTN, SMYD2, SNAP23, SNCG, SNF8, SNRNP70, SNRPB2, SNRPC, SNX17, SNX2, SP100, SPAG7, SPRY1, SPTSSA, SRA1, SRP72, SRSF4, SS18L2, SSBP3, SSBP4, ST3GAL1, ST3GAL6, STAB1, STARD3NL, STAT3, STAU1, STIP1, STK25, STMP1, STOML2, STX12, STX7, SUCLG1, SUGT1, SUMF2, SUN2, SURF4, SVBP, SVIL, SYNCRIP, SYNE1, SYPL1, TADA3, TAF15, TAF1D, TAF7, TBPL1, TBX1, TEX264, TFF3, TFG, TFPI, TGFBI, TGOLN2, THEM6, THOC7, THRAP3, THY1, TIAL1, TIE1, TIMM10, TIMM13, TIMM8B, TIPE1, TJP1, TM2D2, TM4SF1, TM4SF18, TM9SF2, TMBIM1, TMCO1, TMED3, TMEM134, TMEM147, TMEM14B, TMEM160, TMEM165, TMEM167A, TMEM179B, TMEM204, TMEM205, TMEM208, TMEM255B, TMEM51, TMEM9, TMEM9B, TMOD2, TMOD3, TMX4, TNFRSF14, TNFRSF1A, TNFRSF4, TNIP1, TNIP2, TOMM5, TP53I11, TP53I3, TPD52L2, TPGS1, TPGS2, TPR, TRAPPC2L, TRAPPC3, TRIM44, TRIOBP, TSN, TSPAN11, TSPAN13, TSPAN14, TSPAN15, TSPAN18, TSPAN3, TSPAN4, TSPAN5, TTC3, TUBB2A, TUBB6, TUSC2, TUSC3, TXN2, TXNDC12, TXNL4A, U2SURP, UBE2E1, UBE2E3, UBE2L6, UBE3A, UBTD1, UFD1, UNC5B, UPF3A, UQCC2, UQCRC2, URM1, UROD, UROS, USP22, VAMP3, VDAC3, VGLL4, VPS25, VPS35, VPS35L, VPS36, VTI1B, WASL, WBP1, WBP2, WFS1, WNK1, WWTR1, XRN2, YBX3, YES1, YIF1A, YIPF3, YTHDC1, YTHDF2, YWHAG, ZBED11, ZBTB20, ZCRB1, ZEB1, ZFAND6, ZFYVE21, ZNF428, ZNF580

Column: 41467_2022_32673_MOESM7_ESM.csv--Unnamed_2
Caption: 9b. Since single-cell data have much higher resolution, we re-defined gene signatures (Supplementary data **5**)  Supplementary Data 5
Genes (63): ALDH2, ANXA1, APBB1IP, AREG, ARL8B, ATP6V1B2, B3GNT5, CAPG, CDC42SE1, CHD1, CLEC10A, CLNS1A, CTSH, DNTTIP2, DOK2, ETF1, FCER1A, FCGR2B, G0S2, GLIPR1, GLRX, GLUD1, HCLS1, HMGB2, IL13RA1, JAML, LRRFIP1, LST1, MNDA, NFKB1, OGFRL1, OLR1, OXA1L, PER1, PHACTR1, PICALM, PLAUR, PLD4, PLSCR1, PTGER4, PTPN1, RAB20, RANBP2, RNASE6, RNF13, SAMSN1, SERPINA1, SH3KBP1, SKIL, SLC3A2, SOCS3, STX11, TAMALIN, TGIF1, THEMIS2, TIPARP, TLR2, TNFRSF1B, UBE2D1, VSIG4, WIPF1, ZC3H12A, ZNF267

Column: 41467_2022_32673_MOESM7_ESM.csv--Unnamed_3
Caption: 9b. Since single-cell data have much higher resolution, we re-defined gene signatures (Supplementary data **5**)  Supplementary Data 5
Genes (108): AMD1, ATP1B1, ATP5F1A, ATP5F1B, ATP5F1C, ATP5F1D, ATP5IF1, ATP5MC3, ATP5ME, ATP5MF, ATP5MJ, ATP5MK, ATP5PB, ATP5PD, ATP5PF, BACH1, BASP1, BATF3, BCL3, BIN1, BLOC1S6, C1orf54, CADM1, CAMK2D, CAT, CCDC12, CCDC6, CDV3, CLEC9A, CNN2, CPNE3, CPVL, DNAJC4, DNASE1L3, DSE, EFHD2, ELOB, ELOVL5, ETV6, FBL, FNBP1, G3BP2, GLA, GNA15, GPAT3, HMGA1, ID2, IDO1, IFT20, IFT25, IRF1, IRF8, JPT1, LDLRAD4, LGALS2, LIMD2, LSM5, LSM6, LYRM4, MBP, MPEG1, MXD1, NAAA, NAPSA, NOP53, OXSR1, PARVG, PFKFB3, PLEK, PPT1, PTPN2, RAB11FIP1, RAB7B, RAB8B, RASSF5, REX1BD, RPS10, RTRAF, RUNX1, RUNX3, SELENOH, SELENOW, SELPLG, SEPHS2, SHTN1, SLC25A33, SMARCA5, SMCHD1, SMCO4, SSR1, STARD7, STK17A, STMP1, TACSTD2, TAP1, TES, THBD, TMEM243, TOB2, TRIM22, TSTD1, TUBA1C, UCP2, UPF2, VOPP1, WARS1, WDFY4, ZFAND2A

Column: 41467_2022_32673_MOESM7_ESM.csv--Unnamed_4
Caption: 9b. Since single-cell data have much higher resolution, we re-defined gene signatures (Supplementary data **5**)  Supplementary Data 5
Genes (6): CD79A, FKBP11, JCHAIN, MZB1, RHOH, SEC11C

Column: 41467_2022_32673_MOESM7_ESM.csv--Unnamed_5
Caption: 9b. Since single-cell data have much higher resolution, we re-defined gene signatures (Supplementary data **5**)  Supplementary Data 5
Genes (34): ADGRF5, ADGRL4, APOLD1, CCDC85B, CD34, CD59, CD81, CD93, EMCN, EMP1, ENG, ESAM, ETS1, FLT1, GIMAP7, HSPG2, HYAL2, ID1, IFI27, JUND, MSN, NHERF2, NPDC1, PLPP1, PLPP3, PLVAP, PODXL, PTPRB, RAMP3, RNASE1, SEC14L1, SLCO2A1, SPRY1, STOM

Column: 41467_2022_32673_MOESM7_ESM.csv--Unnamed_7
Caption: 9b. Since single-cell data have much higher resolution, we re-defined gene signatures (Supplementary data **5**)  Supplementary Data 5
Genes (85): ADAMTS1, ADIRF, ANTXR1, ANXA4, AOPEP, BGN, C1QTNF1, CAVIN3, CCDC3, CCN1, CCN2, CLIC4, CNN1, COL18A1, COL1A1, COL1A2, COL3A1, COL6A1, COL8A1, COXFA4L2, CSRP2, CYSTM1, DKK3, EDIL3, EFHD1, EPS8, FBLIM1, FRZB, FXYD1, GAS6, GEM, GPX3, GUCY1A1, HSPB6, IGFBP2, IGFBP5, IGFBP6, ISYNA1, LBH, LGALS3BP, LMOD1, LTBP1, MAP3K7CL, MCAM, MFGE8, MSRB3, MT1E, MT1M, MT1X, MYH11, NEXN, NOTCH3, NTRK2, NUDT4, PALLD, PDLIM5, PHLDA1, PHLDA2, PLAC9, PLN, PLS3, PPP1R14A, PTK2, PTN, RAMP1, RCAN2, RGS5, SDC2, SGCA, SLC25A4, SLIT3, SORBS2, SORT1, SPARCL1, SSPN, SULF1, THBS1, TINAGL1, TMEM47, TNS1, UBA2, VCAN, VCL, WFDC1, ZBTB16

Column: 41467_2022_32673_MOESM7_ESM.csv--Unnamed_8
Caption: 9b. Since single-cell data have much higher resolution, we re-defined gene signatures (Supplementary data **5**)  Supplementary Data 5
Genes (492): ACADVL, ACP5, ACTN1, ACTN4, ADH5, ADI1, AEBP1, AKR1A1, AKR7A2, ALDH1A2, ANKRD10, ANXA11, ANXA6, AP3S1, APEX1, APOC1, APRT, ARF4, ARHGDIA, ARID5B, ARL6IP5, ARPC1A, ASAH1, ATP5F1A, ATP5F1B, ATP5F1C, ATP5MC1, ATP5PB, ATP5PD, ATP6AP2, ATP6V0D1, ATP6V1F, ATRAID, ATRX, AURKAIP1, BANF1, BAX, BNIP3L, BRI3, C11orf58, C11orf96, C19orf53, C1QBP, CACYBP, CALM3, CALU, CAMLG, CAMTA1, CAP1, CAPN2, CAPZA2, CAVIN3, CBX3, CCDC80, CCNG1, CCT4, CD164, CDK4, CDKN1A, CEBPB, CFDP1, CFL2, CHCHD10, CHD9, CHMP2A, CHMP4B, CHMP5, CIAO2B, CISD1, CKB, CLIC4, CLTB, CLU, CMTM6, CNIH1, CNN1, COA3, COL1A1, COL1A2, COL3A1, COL4A2, COL6A1, COL6A2, COL6A3, COPE, COPS6, COPS8, COPS9, COX14, COX17, COX20, COX5A, COX7A2L, CRTAP, CRYAB, CSNK1A1, CSRP1, CTSK, CUTA, CXCL12, CYC1, CYCS, CYP1B1, CYSTM1, DCN, DCTN2, DCTN3, DDAH2, DDIT4, DDT, DDX24, DEK, DHRS7, DNAJA1, DNAJB6, DNAJC8, DNPH1, DRAP1, DST, DUT, DYNLRB1, DYNLT1, EGR1, EI24, EIF1AX, EIF1B, EIF3A, EIF3G, EIF3H, EIF3L, EIF3M, EIF4A2, EIF4B, EIF5, EIF5A, EIF5B, ELOC, ENO1, ENY2, ERGIC3, ERP29, ESD, FABP3, FAM162A, FBLN1, FBXO32, FHL1, FKBP2, FKBP8, FUNDC2, FUS, FXYD1, GADD45B, GDI2, GEM, GHITM, GLIPR2, GLO1, GPI, GPNMB, GRINA, GSTK1, GTF2A2, GTF2I, H2AJ, H4C3, HADHA, HADHB, HCFC1R1, HEXB, HNRNPA0, HNRNPA3, HNRNPC, HNRNPF, HNRNPU, HP1BP3, HSBP1, HSPA1A, HSPA5, HSPD1, HSPE1, IER2, IFI16, IFI27L2, ILF2, ILK, IQGAP1, ISCU, ITGB1BP1, JAK1, JTB, JUN, KANK2, KDELR1, KDELR2, KHDRBS1, KIF5B, KRT10, LAMP1, LAMP2, LAMTOR1, LAMTOR5, LDHA, LDHB, LEPROT, LGALS3, LGALS3BP, LIMA1, LPP, LTAP1, LUC7L3, LY6E, MACROH2A1, MAGED2, MAP1LC3B, MATN2, MDH1, MDH2, MDK, MEA1, MEAF6, MEIS2, METAP2, MFAP4, MICOS10, MICOS13, MIEN1, MLF2, MMADHC, MMP14, MORF4L2, MRFAP1, MRPL20, MRPL33, MRPL34, MRPL41, MRPL51, MRPS6, MT-ND6, MTCH1, MTCH2, MXRA8, MYH11, MYL6B, MYLK, N4BP2L2, NAPA, NAXE, NBL1, NDFIP1, NDRG2, NDUFA12, NDUFA13, NDUFA2, NDUFA5, NDUFA6, NDUFAB1, NDUFAF3, NDUFB3, NDUFB5, NDUFB6, NDUFB7, NDUFB9, NDUFS6, NDUFS8, NDUFV1, NDUFV2, NEDD8, NENF, NFIC, NHP2, NME4, NOP53, NR2F2, NSA2, NUCB1, NUDT4, NUPR1, OAT, OCIAD1, OGN, OSBPL8, OSTC, P4HB, PA2G4, PAIP2, PALLD, PAPOLA, PBX1, PCNP, PCSK1N, PDAP1, PDCD5, PDCD6, PDIA6, PDLIM7, PFDN2, PFN2, PGAM1, PGK1, PHB1, PHB2, PKIG, PKM, PLAAT3, PLD3, PLIN2, PLN, PLS3, PLTP, PNISR, PNKD, PNRC2, POLR2E, POLR2F, POLR2I, POLR2K, PPIC, PPP1CB, PPP1CC, PPP2R1A, PRDX2, PRDX3, PRDX4, PRDX6, PRMT2, PRRC2C, PSMA4, PSMB1, PSMB2, PSMB3, PSMB5, PSMB6, PSMC5, PSMD8, PTGDS, PTN, PTOV1, PTP4A1, PTTG1IP, PYURF, RAB11B, RAB1A, RAB2A, RAB7A, RAD23A, RALY, RAMP1, RANBP1, RAP1B, RARRES2, RBBP4, RBBP7, RBIS, RBM17, RBM25, RBM39, RBM8A, RBPMS, RCN2, REEP5, RERG, REX1BD, RGS2, RHEB, RNASEH2C, RNF11, RNF7, RNH1, RPN1, RSL24D1, RTF1, RTL8C, RTRAF, RWDD1, SAT2, SBDS, SCAND1, SCARB2, SCOC, SCP2, SDC2, SDHC, SELENOK, SELENOS, SERPINF1, SERPINH1, SET, SF3B2, SF3B5, SFPQ, SIVA1, SLC38A2, SLC40A1, SLIRP, SMARCB1, SMARCE1, SMDT1, SMIM26, SMS, SNRPB2, SNRPD1, SNRPD3, SNRPE, SNRPF, SNRPG, SOD2, SOX4, SPG21, SPON2, SRI, SRP9, SRRM1, SRSF10, SRSF11, SRSF2, SRSF3, SRSF5, SRSF9, SSBP1, SSR3, SSU72, ST13, STRAP, TAX1BP1, TBCB, TCEA1, TCEAL3, TCEAL4, TCEAL8, TCEAL9, TCF25, TCP1, TES, TGFB1I1, THBS2, TIMM13, TIMM8B, TMCO1, TMED10, TMED2, TMED9, TMEM123, TMEM147, TMEM14B, TMEM14C, TMEM165, TMEM219, TMEM230, TMEM256, TMEM98, TMOD1, TOMM20, TOMM5, TRAM1, TSPAN3, TTC3, TUFM, TXNDC17, TXNL1, UBA2, UBE2A, UBE2B, UBE2D1, UBE2D2, UBE2I, UBE2N, UBXN1, UBXN4, UFC1, UQCC2, UQCRC1, UQCRC2, UQCRFS1, UXT, VAT1, VCL, VCP, VDAC1, VDAC2, VDAC3, VPS29, WDR1, XRCC5, YWHAQ, ZFAND5, ZFAND6, ZFYVE21, ZNF106, ZNF428, ZNHIT1, ZYX

Column: 41467_2022_32673_MOESM7_ESM.csv--Unnamed_9
Caption: 9b. Since single-cell data have much higher resolution, we re-defined gene signatures (Supplementary data **5**)  Supplementary Data 5
Genes (25): ADAP2, C1QA, C1QB, C1QC, C3AR1, CD14, CD68, CREG1, CTSD, CXCL12, CXCL3, F13A1, FCGR3A, FOLR2, GPR34, LTC4S, MS4A4A, MS4A7, MSR1, PELI1, PLTP, SLC1A3, SLCO2B1, TBXAS1, TMEM176B

Column: 41467_2022_32673_MOESM7_ESM.csv--Unnamed_10
Caption: 9b. Since single-cell data have much higher resolution, we re-defined gene signatures (Supplementary data **5**)  Supplementary Data 5
Genes (8): BATF, CD27, CORO1B, CTLA4, LTB, SPOCK2, TNFRSF18, TSPYL2

Column: 41467_2022_32673_MOESM7_ESM.csv--Unnamed_11
Caption: 9b. Since single-cell data have much higher resolution, we re-defined gene signatures (Supplementary data **5**)  Supplementary Data 5
Genes (11): ADGRE5, CD7, CTSW, GNLY, HOPX, KLRB1, KLRC1, KLRD1, PRF1, XCL1, XCL2

Column: 41467_2022_32673_MOESM5_ESM.txt--Supplementary_data_4_Enriched_regulons_in_IS_tumor_cells_compared_to_matched_normal_mesenchymal_cells_related_to_Figure_1I
Caption: AML cells rather than downregulated. Known TSC-associated transcription factors9,46–48were re-identified, such as MITF and TFE**3**  Supplementary Data 3
Genes (344): AR, ARID5B, ARNT, ARNT2, ATF1, ATF2, ATF3, ATF4, ATF5, ATF6, ATF6B, ATF7, BACH1, BACH2, BCL3, BCLAF1, BDP1, BHLHE40, BHLHE41, BMAL1, BRF1, BRF2, CBX3, CEBPB, CEBPD, CEBPG, CENPB, CHD1, CHD2, CIC, CLOCK, CREB1, CREB3, CREB3L1, CREB3L2, CREB3L4, CREB5, CREM, CTCF, CUX1, DDIT3, DNMT3A, E2F3, E2F4, E2F6, E4F1, EGR1, EGR2, EGR3, ELF1, ELF2, ELK1, ELK3, ELK4, EMX2, EP300, ERF, ERG, ESRRA, ESRRG, ETS1, ETS2, ETV2, ETV3, ETV5, ETV6, FOS, FOSB, FOSL1, FOSL2, FOXC1, FOXC2, FOXF1, FOXJ2, FOXJ3, FOXN2, FOXN3, FOXO1, FOXO3, FOXP1, FOXP4, GABPA, GABPB1, GATA6, GLIS2, GTF2A2, GTF2B, GTF2F1, GTF3A, GTF3C2, HAND2, HCFC1, HDAC1, HDAC2, HES1, HES6, HEYL, HIC1, HIF1A, HIVEP2, HMGB3, HNF1B, HOMEZ, HOXA10, HOXA11, HOXA3, HOXA5, HOXA7, HOXA9, HOXB2, HOXB5, HOXB6, HOXB7, HOXB8, HOXB9, HOXC10, HOXC6, HOXC8, HOXD10, HOXD8, HOXD9, HSF1, IKZF5, IRF1, IRF2, IRF3, IRF6, IRF7, IRF9, IRX3, JUN, JUNB, JUND, KAT2A, KDM4C, KDM5A, KDM5B, KLF10, KLF11, KLF13, KLF2, KLF3, KLF5, KLF6, KLF7, KLF8, KLF9, LEF1, MAF, MAFB, MAFF, MAFG, MAFK, MAX, MAZ, MBD4, MECOM, MECP2, MEF2A, MEF2C, MEF2D, MEIS1, MEIS2, MGA, MIOS, MITF, MLX, MNT, MSC, MTA3, MXD1, MXD4, MXI1, MYC, MYEF2, MZF1, NFATC1, NFATC2, NFATC3, NFATC4, NFE2L2, NFIB, NFIC, NFIL3, NFKB1, NFKB2, NFYB, NFYC, NMRAL1, NR1D1, NR1H3, NR1H4, NR2C1, NR2C2, NR2F1, NR2F6, NR3C1, PATZ1, PAX2, PAX8, PBX1, PBX3, PHF8, PKNOX1, PML, POLE3, POLE4, POLR2A, POLR3A, POU2F1, PPARA, PPARD, PPARG, PPARGC1A, PRDM1, PSMD12, PURA, RAD21, RARA, RARB, RARG, RBBP5, RCOR1, REL, RELA, RELB, REST, RFX1, RFX3, RFX5, RFX7, RFXANK, RORB, RUNX1, RXRB, SAP30, SETBP1, SETDB1, SIN3A, SIRT6, SIX5, SMAD1, SMARCA4, SMARCB1, SMARCC2, SMC3, SOX13, SOX15, SOX4, SOX5, SOX6, SOX9, SP1, SP2, SP3, SP5, SREBF1, SREBF2, SRF, STAT1, STAT2, STAT3, STAT5A, STAT5B, SUZ12, TAF1, TAF7, TAF9, TAGLN2, TBL1XR1, TBP, TBX2, TBX3, TCF12, TCF21, TEAD1, TEAD2, TEAD3, TEAD4, TF, TFAP2A, TFCP2, TFCP2L1, TFDP1, TFE3, TFEB, TGIF1, THAP1, THAP11, THRA, TP53, TRIM28, TRIM69, TRPS1, UBTF, UQCRB, USF1, USF2, WT1, XBP1, XRCC4, YBX1, YY1, ZBTB2, ZBTB7A, ZBTB7B, ZEB1, ZFP64, ZFP90, ZFX, ZMIZ1, ZNF121, ZNF135, ZNF143, ZNF189, ZNF211, ZNF217, ZNF219, ZNF234, ZNF235, ZNF248, ZNF263, ZNF274, ZNF281, ZNF326, ZNF329, ZNF358, ZNF362, ZNF37A, ZNF384, ZNF420, ZNF432, ZNF460, ZNF569, ZNF582, ZNF583, ZNF671, ZNF691, ZNF76, ZNF808, ZNF814, ZNF821, ZNF91, ZSCAN21

Column: 41467_2022_32673_MOESM4_ESM.txt--Supplementary_data_3_Enriched_regulons_in_SLS_tumor_cells_compared_to_matched_normal_mesenchymal_cells_related_to_Figure_1I
Caption: higher in tumor cells compared to normal kidney mesenchymal cells (Supplementary Fig. 3d). Similarly, SREBF1/SREBF**2**  Supplementary Data 2
Genes (271): ACAA1, ADARB1, AHCTF1, AR, ARID5A, ARID5B, ARNT, ARNT2, ATF1, ATF2, ATF3, ATF4, ATF5, ATF6, ATF6B, BACH1, BCL3, BCLAF1, BHLHE40, BHLHE41, BMAL1, BRF2, CBX3, CEBPA, CEBPB, CEBPD, CEBPG, CEBPZ, CHD1, CHD2, CLOCK, CPSF4, CREB1, CREB3, CREB3L1, CREB3L2, CREBL2, CREM, CTCF, CUX1, DBP, DDIT3, E2F4, E2F6, EGR1, ELF1, ELF2, ELK1, ELK3, ELK4, EPAS1, ERF, ESRRA, ESRRG, ETS1, ETS2, ETV2, ETV6, FHL2, FOS, FOSB, FOSL2, FOXF1, FOXJ3, FOXN3, FOXO3, FOXP1, GABPA, GABPB1, GATA6, GLIS1, GTF2B, GTF2F1, GTF2IRD1, GTF3A, GTF3C2, HAND2, HCFC1, HDAC1, HDAC2, HES1, HEY2, HIF1A, HLTF, HMGN3, HNF1B, HOXA10, HOXA11, HOXA7, HOXA9, HOXB2, HOXB5, HOXB6, HOXB9, HOXC6, HOXC9, HOXD10, HOXD3, HOXD9, HSF1, ING4, IRF1, IRF2, IRF3, JUN, JUNB, JUND, KDM4A, KDM5A, KDM5B, KLF10, KLF11, KLF13, KLF3, KLF4, KLF6, LEF1, MAF, MAFB, MAFF, MAX, MAZ, MBD4, MEF2A, MEF2C, MEF2D, MEIS1, MEIS2, MGA, MITF, MLX, MSC, MXD1, MXI1, MYC, MYEF2, MYLK, MYPOP, NFE2L1, NFE2L2, NFIA, NFIC, NFIX, NFKB1, NFYB, NFYC, NR1H3, NR2C1, NR2F1, NR2F2, NR3C1, OLIG1, PATZ1, PAX2, PAX8, PBX1, PBX3, PGR, PKNOX1, PML, POLE3, POLE4, POLR2A, PPARA, PPARG, PPARGC1A, PRDX5, PRKAA2, PRRX1, RAD21, RARA, RBBP5, RBPJ, RCOR1, REL, RELA, RELB, REST, RFX5, RFXANK, RORA, RPS10, RREB1, RUNX1, RXRB, SETDB1, SIN3A, SIRT6, SMAD1, SMAD5, SMARCA4, SMARCB1, SMARCC2, SNRNP70, SOX4, SOX6, SP1, SP2, SP3, SPI1, SREBF1, SREBF2, SRF, STAT1, STAT2, STAT5A, SUZ12, TAF7, TBL1XR1, TBP, TBX3, TCF12, TCF21, TCF4, TEAD1, TEAD2, TF, TFAP2B, TFAP4, TFCP2L1, TFDP2, TFEB, TGIF1, TGIF2, THAP1, THAP11, THRA, TRIM28, TRPS1, TWIST2, UBP1, UBTF, UQCRB, USF1, USF2, XBP1, XRCC1, YY1, ZBED1, ZBTB20, ZBTB7A, ZEB1, ZFP91, ZFX, ZMIZ1, ZNF10, ZNF143, ZNF146, ZNF160, ZNF189, ZNF207, ZNF217, ZNF224, ZNF226, ZNF274, ZNF281, ZNF362, ZNF426, ZNF43, ZNF431, ZNF460, ZNF516, ZNF629, ZNF691, ZNF704, ZNF721, ZNF76, ZNF770, ZNF821, ZNF84, ZNF91

Column: 41467_2022_32673_MOESM8_ESM.xlsx-LEC_BEC-Gene
Caption: signal (such as paracrine effectors) to recruit or exclude immune cells and alter their behavior8**6**  Supplementary Data 6
Genes (8): EPAS1, FLT1, IFI27, NHERF2, RGCC, RNASE1, SGK1, TIMP3

Column: 41467_2022_32673_MOESM8_ESM.xlsx-LEC_Tumor-Gene
Caption: signal (such as paracrine effectors) to recruit or exclude immune cells and alter their behavior8**6**  Supplementary Data 6
Genes (13): ALDOA, ASAH1, CST3, CTSK, CYP1B1, DSTN, FTH1, LDHB, MYLK, NUPR1, PCSK1N, PEBP1, SLC40A1

Column: 41467_2022_32673_MOESM8_ESM.xlsx-LEC_Macrophages-Gene
Caption: signal (such as paracrine effectors) to recruit or exclude immune cells and alter their behavior8**6**  Supplementary Data 6
Genes (5): C1QB, CST3, GPX1, RGS1, RNASE1

Column: 41467_2022_32673_MOESM8_ESM.xlsx-Langerhans_LEC-Gene
Caption: signal (such as paracrine effectors) to recruit or exclude immune cells and alter their behavior8**6**  Supplementary Data 6
Genes (9): ADD3, APLP2, CD99, EGFL7, GJA1, IGF1, LDB2, RAMP2, SNCG

Column: 41467_2022_32673_MOESM8_ESM.xlsx-Langerhans_BEC-Gene
Caption: signal (such as paracrine effectors) to recruit or exclude immune cells and alter their behavior8**6**  Supplementary Data 6
Genes (8): A2M, APOLD1, EGFL7, EMCN, IGFBP5, RAMP2, RNASE1, SLCO2A1

Column: 41467_2022_32673_MOESM8_ESM.xlsx-Langerhans_TAF-Gene
Caption: signal (such as paracrine effectors) to recruit or exclude immune cells and alter their behavior8**6**  Supplementary Data 6
Genes (7): A2M, CAV1, CPE, MT1M, MT2A, PHLDA1, TINAGL1

Column: 41467_2022_32673_MOESM8_ESM.xlsx-Langerhans_Tumor-Gene
Caption: signal (such as paracrine effectors) to recruit or exclude immune cells and alter their behavior8**6**  Supplementary Data 6
Genes (12): APOC1, APOE, CCDC80, CD99, COX6C, COXFA4, CTSD, IGFBP5, MDK, PEBP1, PTGDS, SOX4

Column: 41467_2022_32673_MOESM8_ESM.xlsx-DC_LEC-Gene
Caption: signal (such as paracrine effectors) to recruit or exclude immune cells and alter their behavior8**6**  Supplementary Data 6
Genes (18): APLP2, APP, CALD1, CNN3, FKBP1A, GNG11, GUK1, GYPC, ITGB1, ITM2B, MTUS1, POLR2L, RAB11A, S100A16, SPTBN1, TFPI, TGFBR2, TIMP3

Column: 41467_2022_32673_MOESM8_ESM.xlsx-DC_BEC-Gene
Caption: signal (such as paracrine effectors) to recruit or exclude immune cells and alter their behavior8**6**  Supplementary Data 6
Genes (19): APOLD1, APP, CD59, CNN3, DUSP1, EPAS1, FKBP1A, GNG11, IL6ST, ITGB1, ITM2B, NHERF2, PLPP1, PLPP3, RNASE1, SPTBN1, TGFBR2, TIMP3, TSC22D1

Column: 41467_2022_32673_MOESM8_ESM.xlsx-DC_TAF-Gene
Caption: signal (such as paracrine effectors) to recruit or exclude immune cells and alter their behavior8**6**  Supplementary Data 6
Genes (15): C12orf57, CALD1, CNN3, CPE, DSTN, EPAS1, ITGB1, ITM2B, LGALS1, MAP1B, MGST3, MT1E, MYL9, PLN, TIMP3

Column: 41467_2022_32673_MOESM8_ESM.xlsx-DC_Tumor-Gene
Caption: signal (such as paracrine effectors) to recruit or exclude immune cells and alter their behavior8**6**  Supplementary Data 6
Genes (45): AEBP1, ALDOA, APP, ASAH1, BSG, CALD1, CCDC80, CD59, CD63, CNN3, COX6C, COXFA4, CRYAB, CTSB, CTSD, CTSK, CYP1B1, DCN, DSTN, FTH1, GPNMB, ITM2B, LDHB, LGALS1, MGST3, MYL9, MYLK, NUPR1, OGN, PCSK1N, PEBP1, PLN, PRDX2, PTGDS, REXO2, RPS27L, S100A13, SDCBP, SERPINF1, SH3BGRL, SKP1, SLC40A1, SQSTM1, VAT1, YWHAQ

Column: 41467_2022_32673_MOESM8_ESM.xlsx-DC_Macrophages-Gene
Caption: signal (such as paracrine effectors) to recruit or exclude immune cells and alter their behavior8**6**  Supplementary Data 6
Genes (10): AIF1, C1QB, C1QC, CD14, CTSB, CTSD, GLUL, ITM2B, RNASE1, TYROBP

Column: 41467_2022_32673_MOESM8_ESM.xlsx-B_LEC-Gene
Caption: signal (such as paracrine effectors) to recruit or exclude immune cells and alter their behavior8**6**  Supplementary Data 6
Genes (9): AP2S1, APLP2, ARHGAP29, CD99, EGFL7, FABP5, LDB2, MAF, RAMP2

Column: 41467_2022_32673_MOESM8_ESM.xlsx-B_Langerhans-Gene
Caption: signal (such as paracrine effectors) to recruit or exclude immune cells and alter their behavior8**6**  Supplementary Data 6
Genes (11): AIF1, CLEC10A, COTL1, FCER1G, LST1, LYZ, MS4A6A, NPC2, PLAUR, SAT1, SRGN

Column: 41467_2022_32673_MOESM8_ESM.xlsx-B_DC-Gene
Caption: signal (such as paracrine effectors) to recruit or exclude immune cells and alter their behavior8**6**  Supplementary Data 6
Genes (7): COTL1, CPVL, DNASE1L3, IRF8, LYZ, SAT1, WDFY4

Column: 41467_2022_32673_MOESM8_ESM.xlsx-B_BEC-Gene
Caption: signal (such as paracrine effectors) to recruit or exclude immune cells and alter their behavior8**6**  Supplementary Data 6
Genes (11): EGFL7, EMCN, ENG, IGFBP5, MT2A, PLVAP, RAMP2, RAMP3, SLCO2A1, SPRY1, TACC1
